Paper: PMC11090832 (part 2 of 2)
Gene lists read by software from the paper's tables and supplementary files (Rummagene). Names were converted to human gene symbols, whatever the organism studied; row order is not kept.

Column: 13402_2023_882_MOESM4_ESM.xlsx-SW620_CuB_vs_DMSO-ensembl_gene_id
Genes (2333): PLA2R1 UTRN HEMK1 TLE2 FGF9 SLC27A1 REPIN1 ABCA12 GSE1 EPOR NAPB BCL2L15 GPX8 RCN1 ZNF713 IGFBP4 NFKB1 PTGS1 STXBP5L BEND7 EVPL TTLL6 CALY DUSP2 PRTFDC1 CEND1 FAM24B TMEM154 NPHS1 DPF1 EID3 ALDH3A1 NPL SIRT7 RHEBL1 IGFBP2 NEK5 SYNGR1 MSMO1 DKK2 SNAP25 SLC4A8 IL20RB HS6ST3 PIGM MCTP1 GALNT5 CYS1 MTMR11 LRRC27 PLCG2 PRDM1 ST3GAL5 ANGPTL6 FUCA1 ITPRIPL2 CDX2 SYT7 TRIM13 C19orf33 SLC16A14 PARP4 SOX5 CSF1 FADS2 TLR10 NUAK2 ARHGAP28 RGS14 SLC7A1 SPP1 SPATA31A7 FZD4 HLCS EPHA4 TFPI PDZD7 BBS12 PRICKLE4 RRBP1 IL1RAP SLC9A9 NRROS BCO2 HDAC7 FIG4 MAGEH1 TEX15 CA8 TEAD4 PPP2R5B GNAL LZTS1 BCAS1 ARSB TMEM167A ACTL8 FLRT3 PLP2 GAST LRFN4 TFF1 PMFBP1 MMP17 STAMBPL1 KCNH8 SCN1A ELF3 TENM1 ABHD14A CD8B AS3MT GAL VEGFA LBH EYA4 NEK6 PARD3 KCNAB3 SLC30A4 PBX1 POTEF ATF5 HOXC8 STARD9 TNFRSF10D ARHGEF25 CARD9 ZNF853 ECI1 GSDMB SLC25A23 SMAGP TRIM21 RHOD ORMDL3 SPANXD ITGA1 NFKB2 PKP1 ATG2A LPCAT3 RABAC1 LMO4 KIRREL2 CITED2 JRKL IQSEC1 SYNPO USH1G ILDR2 LRRC73 ZNF710 PLAGL1 CRISPLD2 CCNB3 ATRNL1 KCTD12 LETM2 DAB2IP F13A1 C1QTNF1 CSDC2 CILP2 CRIP1 IGSF8 IL4R CASD1 HSD3B7 SPAG8 PLAU MACROD1 PAQR5 MPP2 FAM216A TSPAN13 ZSWIM3 COX6B2 OSBPL6 FZD10 MVP COL4A1 ACOT2 MDFI KIF12 CCDC126 UPK1A CHST14 SLC30A3 PTPRS GPR155 PALM SPATA31A1 TGFB1I1 ZCWPW1 MTHFD1L GHR ID2 FAM219A NBEA ACBD7 HNF4G ULBP1 SYTL3 GNAZ PCBP3 ST8SIA1 SMAD1 NXPH3 PCBD1 ZNF503 DUSP10 STOX2 SNX16 CAMK1D FAM174B KREMEN2 KCNQ4 SLC22A15 PDK4 CARNS1 PRKG2 LAT2 SLC14A1 SEPHS1 HIVEP3 CCDC152 MAN2B1 BACH2 SMPD3 DOCK8 GRK5 ZNF608 DMKN DDN TMEM92 HOXC5 FMO4 GNAS TP73 GTF2I NREP DYDC2 METRN FAIM PCDH1 MPP1 DHRS2 EFNB3 ERMAP GLI1 ANKRD6 DTX3L P4HTM RUNDC3A PARP10 NRTN GPR35 TPRG1L TRIM54 C2CD4C SLC25A42 FLOT2 ST3GAL1 MYCL DNER IL17D BLOC1S3 LPXN KIFC3 EGR1 NUDT7 SPEF1 GNAI1 LRIG1 CKMT1B UFC1 XBP1 APLP1 RIPK4 SH2D3C ACOT1 PKP3 CHMP2A STRC NAA38 MAN2A2 FRMD4A NEDD9 CDKN1A NHSL3 INSIG1 SLC9B2 KCTD17 SHROOM2 PCDH20 SULT2B1 LIPC CHST12 CYP27B1 HYLS1 TMEM98 IQSEC2 SUSD4 ERAP1 DRC12 BCAT1 SLC5A5 SEMA4C SEMA6B DCBLD1 HMG20B PMEL SLC1A1 LRRN4 PGLS AP3B2 SLC16A4 ZNF428 PRODH2 ITGA11 EPHB3 PLIN2 JAKMIP2 HTRA2 RAMP1 SORBS1 LRP1 PHC2 TMCO4 LGI4 BICD2 DDX59 KCNF1 NRCAM TSPAN33 ATL3 FBXO36 NCF2 APBB1 CAP2 MAN1C1 ABCA3 KCNN3 GLI2 EGR4 ADAMTS20 MYO1F CPEB4 SPINK2 BMF MAP3K7CL AKAP19 RASD2 STAT5A NUDT17 SLAIN1 BNIP3L MLF1 SPATA25 DRC10 PLCXD2 MUC3A ESRRG RRAS UQCC1 ANKRD34A NETO2 FSTL3 YPEL2 TLN2 RPH3A LTBP2 FOXL1 KIF3A GRHL1 CD9 TMEM44 SPINK1 IDUA TNFSF13 MAP2 LCP1 FARP2 ABRACL EMID1 ANGPTL2 BCL11B VPS37C DIRAS1 HMGA2 ZSCAN23 GOLGA6A NFIA GPR132 HEY2 PAG1 SLC35F2 EOGT DNAH3 TCHP CBR1 LAMC3 MAFF PMM1 PCSK4 A4GALT SLC45A1 PBX4 PARD6G SHANK3 SMPD1 SEMA3C CCDC24 LANCL3 MYBL1 TIAM2 CRYM TMSB15A DDC ZNF785 CEBPB ABCG4 SEC14L5 SPINK7 SAP25 TFAP4 MYOM3 VIPR1 FGFBP1 DHRSX ZNF77 DENND2C IL7R KATNAL1 RIN3 EVA1A XKRX IFIT1 MMP14 SLC1A5 KRT8 PPM1J DNAH2 RTBDN FHDC1 EIF4E3 NFE2L3 DNAH6 PLA2G15 KCNJ4 ARSI PLD1 FGFR3 A1CF P2RX5 BUD31 BRPF3 ADPRH AGPAT4 FGF23 NAT2 PLBD1 GOLGA6C SMIM1 DENND1C VAT1L ZNF48 ZNF470 PTPN9 MYEOV NKX2-5 ABCA2 CADM1 SHISA9 SCMH1 MRPL15 HMGN2 OTOA USP35 GXYLT2 PDK2 MX2 MPZL2 HIP1R NINJ2 FCHSD1 TMPRSS9 CCDC102A HCN4 AGFG2 SUMO3 SRRM3 FMO3 PANK1 HERPUD1 STARD4 NOL3 FGGY VAMP1 GPR55 DKK1 CYP4F12 SHISA5 ZNF778 PBLD TMEM74B IGF2BP3 TRPM2 HES2 ARID3B CRB3 MAPK8IP3 SLC35G2 CAMK2N2 LCE1F VSIG1 HPCAL4 CATSPER1 CLSTN2 RAB3C SLC2A3 ZNF469 C3 DNAH7 SLC1A2 ITIH4 HOOK2 CABLES1 GRID1 NFASC WT1 GCA SLC44A5 JUP PROM2 NR2F1 SNPH TRA2A ANKRD24 KLK10 JUN GPRC5C AMOT IRAK1 PRRT3 PPM1K ARHGAP25 LIMCH1 CDH3 DNAJA4 SPON2 PLEKHB1 MAK MCAM ZNF219 PDZD4 PCYT2 ISX HOXA1 SAT1 FGFR1 ABAT MAOA SMAD9 PRRT2 ABCB6 SHROOM4 HYKK SRGAP3 EBF4 N4BP3 TFEB TRPV3 PLEKHG4B GSAP BATF2 ZNF491 PRICKLE2 IFITM2 SMPDL3B SLC25A35 SHC3 TAC3 TBC1D5 ASB6 CPVL POU3F1 VGLL3 MOV10 SOCS3 PXDN FXYD7 APOH NCOA5 C1S SMO DHCR24 SUPT3H NACAD FGD3 TMEM216 GPX3 ALDH3A2 TMCC3 KLRG2 CBX7 PID1 SLC31A2 ABCC2 DUSP19 SERPINH1 MZT2B CHAC1 DPP4 BMPR1B CACNA2D2 IER5 ANGEL2 ODC1 PRNP OLFM2 EAF2 KCNS3 MAML3 BSPRY FGD1 S100P SERPINI1 ITPR1 RASGRP2 NRBP2 KLHDC7B FILIP1 NNT EPSTI1 ZNF76 EFHC1 PSD CARD11 GPR162 MAPK8IP1 SCAMP5 PPP1R3E ZNF385C IL10RA KCNJ2 THNSL2 ZBTB8B SERPINB5 TRAK2 TAGLN POTEM PLEKHA4 MARVELD1 ST3GAL3 UBAP1L NPR2 RASGEF1B ABCG1 MED12L ABCB4 GIPR TRIM3 LRRC37A3 EFNA3 ST7L TTC29 GRAMD1C WFDC3 BRWD1 CAMK2A CA5B LRRC63 HOXA13 AQP3 EPC2 MYO1D SLC7A11 SERTAD3 ZNF140 TNNI3 MSX2 ATP8A1 GABRR1 COL4A4 FSD1L SYN1 NR5A2 NR4A1 PSPH TDRKH ZNF532 PPP1R1A CPAMD8 ERV3-1 UPP1 RAPGEFL1 BAIAP2L2 ENGASE CYP4F22 MBOAT2 ADAMTS9 C11orf52 SASH1 DDHD1 TOR1A PPP2R3A ZBTB11 TMEM200A RAD9B HECA PRSS35 RFK SEMA6D PIK3R3 MICAL2 SLC2A10 STAT5B DGKQ ZCCHC12 ELOVL3 AGAP2 ETNK2 ATN1 NAV3 ASPNAT PRF1 PROSER2 SPATA2L NUDT4 KLF14 NEIL1 SMG9 LRRC41 OXCT1 ADM5 NRAP FABP3 DPYSL5 FAT4 ACYP2 NCOA2 PRPH HOXA2 HEYL ZNF843 PRR18 TOB1 PHACTR1 DUSP23 SLC20A2 LYST TMEM160 TNNT1 APCDD1 GPHA2 SLC25A38 SPTB LRRC20 CDKN3 OBSL1 VKORC1 CALCOCO1 PLEKHG6 GSTO1 RBM3 CGN PNPLA7 SYTL5 CACNG8 DRC8 CST1 RUNDC3B DES DUSP6 MCOLN1 ERC2 SYNPO2L LRRC3 SEMA6A TEN1 ANXA4 GRK6 CXCL6 ANK1 SCML1 GM2A BRSK2 PIM1 TMEM116 NRG2 SOX1 DFFA SCART1 ROGDI DHH AKAP12 TXNRD2 SLC52A3 ANKRD1 PCP4 TP53INP1 HES6 SPANXB1 ARB2A MAP2K6 EDN1 DMD TSPAN7 PHLDB2 PREB PSAT1 RTN2 CPS1 ZFP36 CHTF18 SLC16A9 DNAI1 SP140L CD44 JAK2 HRH1 CEACAM1 MFAP3L BHLHE41 ST14 APOC1 CRIP2 PHOSPHO1 TEX19 DRP2 TLDC2 RPS6KC1 MAPK8IP2 EHD2 VWA5B2 ULBP2 ABHD11 TREX1 GDAP1 MROH1 DAP INSIG2 ITK CNNM2 DEPTOR DPP7 NCALD NTNG2 ATP2A3 STYK1 CATSPERG SLC51B MTHFD2 GPT2 LUM WSCD1 KLRC3 PNMA2 CDC42BPG PROCR HOXD10 B3GNT7 ASPHD1 GPR176 ATOSB ACSL1 NPHP1 RHBDL3 MX1 PRAF2 HSD11B1L NANOS1 RGS9 CUBN LZTS3 C3orf62 LYSMD2 C9orf72 KLHL29 SULT1C2 THEMIS2 CYP24A1 HECTD3 ART5 MATN2 EPB41L4A TAS1R3 CHRM4 PAK1 CA2 UGDH F2RL1 TBXA2R FAM53A PBXIP1 PDE4C FBXO41 CDKN2A GTF2IRD2 DYNLT3 BAIAP3 WNT10A FSTL4 PPIC ABCB8 SLC25A30 GLYCTK CDH1 GDPGP1 FAM186B DNM3 SGK2 TLR3 ZNF512B ALDH1A2 ARC MAF KIAA1755 ESPN RASGEF1A SIX5 CDH16 PCOLCE LCK SP9 MSI1 TESK2 HOXB9 CISH REEP1 SCNN1A PPARGC1A ENHO PLSCR1 PCSK6 SRC ZC3H12B GMPR ADCY7 HECW2 SUSD3 VWA5A INPPL1 TMEM170B GABRQ AMBP RGS10 C11orf71 FN3K SNAI3 UBE2L6 AMPD3 BCAM PTRHD1 TTC39B COCH LIX1 CC2D2A DNLZ DDIT4 LANCL2 ZNF462 TSHZ2 FXYD3 CNPY4 GOLGA6L4 CREB3L3 PER2 DNAJB5 PROX1 HPGD PDE5A EPHX4 ZNF114 NTRK1 PHGDH PRDM16 AXIN2 KIAA0513 GIPC2 DNMBP POU6F1 GARIN5A RTN4RL2 COL6A2 TMEM121 LDHD TRIB3 TMEM63C ANKEF1 MAP4K2 MAP3K12 TPPP3 CABYR IL18 ASNS SUCLG2 CTSD SGK1 CCND2 ZSWIM8 MIMS2 SULT1C4 ASMTL C6orf132 TTLL7 ALDH16A1 PIP5KL1 PRR5 SGSM1 MGST1 MITF GGACT ASB4 GSTA4 COL24A1 BFSP1 KRCC1 FAM117A PLAUR AP1S2 MET GATA6 SYT5 BEST1 PRDM8 B3GALNT1 KLK8 SAMD10 ST6GALNAC3 QPCTL EHBP1L1 MPV17L2 FYCO1 EPB41L5 GJB1 RIPPLY3 SOAT2 TAPBPL FREM2 MALT1 MYB MBNL3 PARP8 WAS CDKL5 PDP1 FADS3 KRT15 FOSL1 PLD6 MYLIP TOR4A PSD2 IL40 TMEM205 TMEM59L ALDH1A1 GPX2 SHISA4 KALRN PYCR2 IFI6 OPHN1 TMEM39B ZNF648 MEPCE VLDLR OAF MCM9 NT5C ALCAM CDS1 CDKN2D MAGEB2 MAT1A ARHGAP18 C19orf12 SLC43A1 GPNMB RABEPK STEAP1 KCNK6 GFI1 PHF19 ARSJ MBD3 TRIM6 SPTBN4 GMPPB AMDHD1 PELI3 SPHK1 KLK3 ADAMTS10 GGT5 ACER2 GTF2IRD2B S1PR1 GPD1 ST6GAL1 SVIL AMIGO2 MAOB GGCX SLC18B1 SHD AK5 FBXL16 SLC41A2 PPM1M E2F5 ANO10 TCEANC GINS4 DNAH17 MIA2 FAM114A1 TOR3A MTUS2 MALL OTUD7A SPMAP2L KIF6 TP53I3 BEST2 HGSNAT THBS3 CCDC61 FBLN5 CCSAP ATP6V1A ARHGAP44 PAX2 ISM1 OCEL1 PEX12 TMEM8B PRADC1 CDCA7 CYP2E1 NFATC2 DNAJC5G TANC1 ISYNA1 SDC3 NEB EML2 NEK11 PDX1 MOSPD3 ABCC3 TMEM86A CASP10 CRLF1 TGM2 NKX3-2 IHH TINCR HAP1 CDC42EP1 NLRC5 TMEM156 FAM222A SERPINB2 GNAO1 CCDC159 TMPRSS5 TMEM151A SFR1 VILL B3GALT1 PARVA ALDH3B1 GABRA2 SIAH1 ABLIM3 MBD6 RAB3D GPR160 HR ACOT4 ITPKA SEMA3F CTTNBP2 RCOR2 ROPN1L COL6A1 IQUB ICAM1 IGSF9B RELL2 RCAN2 HINT1 TP53 CLDN3 RARB KIAA0319 SLC29A4 RSPH1 XPOT DOCK4 RHOB PLA2G6 SPTLC3 ZNF57 NOVA2 DPYD MAPK11 AIG1 ZNF280D BCORL1 SLC25A29 CDKAL1 CCDC69 TIMP4 TJP3 LACTB FAM229B CIMAP3 GBP2 SCHIP1 DNAJC1 VCAN CTSV FAM89B CST7 SMTNL2 RCN3 CCDC68 CYLD LACC1 S100A1 FAM219B NR3C2 JAKMIP1 ERLN PAPLN DPPA2 RAB39A KANK3 FUT1 JADE2 CELF5 DMBX1 SERPINB8 OCIAD2 SDR16C5 SPANXA2 CHRD KHK PNPLA8 TMEM69 CPEB3 NPY1R SIRPA AMN1 YPEL5 ATP1B2 BOK BMI1 AGFG1 RGS9BP GPC5 ITGA2 PTRH1 CCDC3 SPRY3 DHRS12 FGD6 RAD51D SBK1 PRSS12 MGLL NRARP PTGES ROBO4 MOCOS FOS SYT11 GPR39 DPF3 RAB40B ERRFI1 AK8 SYN2 SLC2A1 CACNA1H CDK18 TMEM179B SLC16A6 COL5A3 BID CLDN11 FXYD1 SLC1A4 CD55 CAPN5 NICN1 OPRD1 SUCLA2 TP53I11 PLCD1 LDHB RAB26 SESN3 BCL6 TLE4 PLEKHH2 NHERF1 PDK3 TMEM51 CDHR2 ZNF629 NHS APOD S1PR5 LRRC34 EGFR EPB41L1 SPAG4 TMEM191B SMOC2 PMF1 TNFRSF1A INO80B C12orf56 ARG2 TBKBP1 TNRC18 CEACAM19 FOSB GGH MYD88 KCTD15 CNTN1 CDC14B EEIG2 BATF GSN RGS16 SH3D19 PAH DLG4 XCL1 PLCE1 SPATS2L LIPA BEND3 GPR183 PPARA ALDH5A1 TXNIP HID1 HSF2BP PDGFRL SPANXN5 AJUBA KIF5A EVA1B NR6A1 ADM2 CGB7 FGF12 YPEL4 SMIM8 ABLIM2 SCN4A CPEB2 POGLUT1 BCL7B PARP14 IGFBP1 AHR ASCL2 NDRG4 TNFRSF18 IFITM3 STEAP2 ANO8 TTBK1 TMOD1 DTX4 GPX7 CEP70 LRGUK NIPAL4 CSF1R KCNJ10 PTGDR2 IGF2BP1 FBLIM1 ZBTB7C ZDHHC12 NAGLU ANO1 PPFIA4 CDON SPR ATP7B SCG3 IFT46 NBPF6 ANKRD12 ZC4H2 MGAT4A CYTH4 ABCB1 HSD11B2 KLF9 DNASE2 HYCC1 PIK3IP1 NLRP1 YPEL3 ZFP90 SPNS2 MORN3 TTC21A RAPH1 ZMAT3 IRAK2 LTBP4 EFR3B RASGRF2 DGKA CMBL SLC4A5 CFAP210 MYH14 BTG2 FSIP1 JDP2 GABRA3 FAM13A CD24 PTPRU KLF2 STAP2 TUBE1 FERMT1 NT5C2 UCP2 KISS1R C1orf56 ACSF2 USP2 HDAC9 SKAP2 PPFIA3 COL7A1 CEBPG PDE2A CRB2 LRRC15 CREB3L1 HOXD9 BLTP3A TRDMT1 ADAMTS6 KLB TMEM120A TPP1 SOSTDC1 DLX3 BTN2A1 ZNF555 HOXB2 TRPV4 RAB33A SIPA1 KLHL35 KCNMB4 GALNT10 SYTL4 SERPINA5 IGFBP6 ARRB2 SHF FIZ1 AXL GJB7 SEMA4G HIC1 TRPC1 ENTPD2 BICC1 COL26A1 LPCAT2 JAZF1 MTHFS IGFBP3 PROCA1 SLC7A4 LRP2 LAMB2 AHDC1 ZNF277 C2CD4A SAMD14 NFATC1 RASSF8 GPC2 NBPF4 PPP2R2C TAAR6 STXBP1 ASB9 LURAP1L C22orf23 SMIM22 LTBP1 TM4SF18 SCN3A SMUG1 PRSS53 MTURN GFY RASSF4 IL6R PAQR7 MAST1 KDELR3 GJA1 BIRC3 BDNF LRRC28 CHRNA1 SLC35D4 PGM5 TUBA1A GOLGA8K TNFSF9 UNC13D EVI5L CCM2L KLHDC7A CPM UBE2E2 CPZ CLGN AMOTL2 ATP6V1C2 SLC2A12 NKIRAS1 FRMD5 HYI SIRT4 FBXW4 CA12 RAB37 PHYKPL TMC5 CKB SNCG FBXO6 TNFSF12 PITPNM1 SHROOM1 PRKD2 SYDE1 PIGB LIG3 KIFC2 LMTK3 MBP MLLT3 CDH13 GRB10 BAZ1A PLEKHG1 NTSR1 SRPX2 IRF6 KRT7 NRGN GCAT RIN1 TNFAIP2 RND2 DBP MARK4 AFAP1L1 BMP6 SEC61A2 SPATA13 FKBP9 GEM ULK2 SAMD12 SDK2 IQGAP2 HAPLN3 RDH16 AGT DACT3 PARP3 EDAR TIMELESS PKD1L2 KIAA1549L ATG4A SLC16A2 C6orf163 HSD17B1 AFAP1L2 IGSF3 SLC38A1 VANGL2 NSMAF MYO15A NUDT6 KRT83 POTEE HTRA3 MMP24 KCNQ5 LEF1 KCNH3 C1QTNF2 GNE PDZK1 KANSL3 ZC3H10 TLL2 LIMD2 MAP6 RGS4 ADAMTSL5 CD33 CBX5 WIPF3 IFT70A EPS8L1 PARM1 PRKCG CRABP2 FHAD1 RCBTB2 PCK1 TRIM71 NUPR1 SUSD1 RDH5 STAC3 LYPD6 FJX1 ALPK1 NEURL2 TSPAN31 ALS2 DENND2D B3GNT9 COMMD7 CPED1 FAM229A TMEM132B SLC19A3 MAGI2 NKX3-1 ADAM23 MICALL1 GABPB2 FRMPD1 PTGFRN EIF2S2 TMOD2 GRIN1 GTF3C6 RAB31 PSAP PPP1R15A CXCR4 MKX AGMAT EFCAB12 CORO1A GAL3ST4 ENTPD3 DRC9 SLC3A2 ATF4 GRIK4 GPD1L HABP4 FANK1 WNT8B PLCB2 LAMA5 SLC6A9 CNIH2 SLC2A8 ABCC8 ZFP69B KLK4 NAT1 CCDC116 BACC1 MORN4 LEKR1 TPPP DAAM1 SLC8B1 CYP1B1 CLMB ADCY1 SPTBN5 GNAI2 VEPH1 KLC3 GSDMA NMI ATP1A3 CLU TRIM2 ANTXR1 LAMP3 CNTNAP1 POU3F2 MAP1A BRICD5 HPN IL18BP ARVCF ANAPC16 CSAD RAB6B SLC46A3 BST2 RBP7 ZSCAN31 AOC2 ITPRIP HOXC13 HMGCS1 ATP2B4 EGR3 SLC22A3 SYP CCDC148 DCAKD TBX3 EML6 FAT1 FAM131C ST7 EFNA2 ACTA2 ERBB4 ENPP2 PARP16 CR2 PNPLA2 NOTCH3 SYPL2 DNAAF1 SOCS2 TIPARP KLF7 HSPA2 HGD LYPD3 GOLGA8S ICAM5 DCTD APOBEC3B STAT6 CHMP4C FOXO4 GRN AOC3 DLX4 GCNT1 CHD3 PPP1R1B ATXN7L2 CHRM3 HOXA7 ABCG2 TMEM18 SSH1 SPOCK2 CNFN SPNS1 CACNA1G HKDC1 C1orf21 IGSF11 BCKDK ANKRD37 NKAIN1 PRKAR1B NIPAL2 TTPA SPTBN2 SPSB2 SBK3 DNAAF19 MNS1 ARMC5 HEPH HCFC1R1 CERS1 SLC12A8 BEX5 SNTA1 PITX3 COL6A3 CD4 SLC15A1 EEF1A2 REPS2 NUDT18 ZBED3 TXNDC16 HNF1A OASL CREG2 TRIM65 CLCF1 PLXNA2 SDSL GARIN1B RASGRF1 RAB3B HYAL1 ATOX1 PHKA1 MTSS1 TPK1 SCRN1 PRKCH UBE4A FAM184A EBF2 FBLN2 EPAS1 RBCK1 PGBD5 CLEC16A CLIC3 SCG2 ZNF385A HAAO DSC2 NRIP3 SH3PXD2B PPIF FOXL2 RFPL4AL1 SPDYC S100A13 NOS1AP JPH2 SACK1G PECAM1 IRX2 P2RY2 RGS5 DCLK1 IL23A MAPRE3 RALGPS1 NYAP1 EFNA4 ETS2 PAIP2B EPS8L3 KCNH2 PLSCR4 POU4F1 GAL3ST1 WWP1 PRR22 PADI2 SOX18 IKZF2 TMEM141 EDNRB CYP2B6 NGFR EBF1 MLLT11 EIF1 ARSA CLIP1 WDR17 AK7 ZNF438 CYP27A1 ATP2A1 TRIM62 ECHDC2 TMEM175 PARVB KSR1 GABRB2 C7orf57 THSD4 PURG RAB9B ZNF93 HSPBAP1 PLA2G4A TK2 CCDC110 WTIP FGF19 ENC1 GABARAPL1 LRRC17 TP53INP2 KREMEN1 PRAP1 CDH11 ASPRV1 GTF2H5 ANKRD9 CBLN1 KLF15 AREG TIMCC CXADR ZP3 CATSPER2 B4GALNT3 TRIM8 PGM2L1 FOXA1 IL10 DMRTA1 DISP2 ZNF253 TBX4 DNHD1 RIMS3 RALGAPA2 ARSD SGPP2 PRR5L PTPRH SEZ6L2 STX11 CDKL2 DIS3L ZHX2 PLCL1 STARD5 HOXD13 GJA3 CARD8 PLXNB3 DAW1 SCIN NXPH4 EMP3 SECTM1 NDST1 CIDEC TFAP2A KRT18 C12orf57 TUBB4A LTAP1 DNPH1 WIPI1 NCS1 VWA1 STK39 ACAA2 ARRDC4 VWCE PM20D2 PCBD2 CHTF8 DNMT3A PDGFRB JPH3 ENPP5 DTNA SLC17A7 ABCA7 CPLX2 WNT4 PLIN5 ARHGEF17 SEMA6C RAET1G CABLES2 NLRX1 EPPK1 HCN2 MZT2A ECM1 USP18 LAPTM5 OPTN GAB1 TRAPPC6A SPOCD1 CYP1A1 LRFN3 TPMT CHP1 MAGEB6 IGFBP5 ZNF674 LMOD1 TBC1D2 PCED1B COMP EGLN3 ESR1 SCN4B LONRF3 IER2 GCNT3 CENPV MR1 NUCB1 SLC5A1 MAN1A1 PRDM11 REEP6 SLC7A8 AOX1 TMEM144 CNPY1 RNASE4 GRIP2 ESAM IL1R1 PACSIN1 LYPD5 AKT1 SLC25A27 ZNF467 KITLG BLVRB COL8A1 CCDC183 GLB1 DTX3 AP1AR LGI3 ADAP1 ALS2CL S100A2 B3GALT5 SMPDL3A SNCB ELOVL7 HERC5 MAP3K8 LBX2 KCNC3 ACSBG1 CASZ1 BAMBI TBC1D10A FBXO2 TUBGCP6 KLHL30 BTBD6 TOX2 SLC25A45 NRP1 HNMT ACY3 FAM227A FHIP1A BRD1 TMEM184A EDARADD HOXA11 MATN3 RBM11 SLC22A23 FAM131B GARNL3 LRRK1 IGDCC4 TMEM52 AVEN UBXN10 CUL7 RIN2 SETMAR TUBB2A PXMP4 STXBP6 GPR137C CORO6 LIF IFIT3 CORIN ITPKB RHBG ZNF540 TEAD2 ATF1 F2RL3 DACT1 LAMC1 ABTB3 SIAE PABIR3 DUSP15 RIMS2 SCN9A TNFSF4 PIERCE1 ITGA3 AGR2 TBX19 CBS RAI2 ALDH4A1 JAK3 ZFHX2 EDA SYTL2 VAT1 CHRNA4 ADAMTS7 RASL10B ENTPD1 SEMA3G TERT MLKL ITGB5 EGR2 NR4A3 OXR1 ITGB7 PRB2 P2RX6 GPR19 CD22 STK32B FAM124A CYTL1 SWT1 KEAP1 A2M RORA CHST6 SCARA5 ATP8B3 ZFP36L1 ARHGEF2 KCNT1 PCSK1N AAK1 TNFRSF12A RFPL4A ZBTB2 CASP4 COX20 CYP20A1 FAM217B ZMYND11 FBXL13 SIPA1L2 NEBL STC2 TMLHE MLXIPL SMARCD3 SHANK1 RASGRP1 AGTPBP1 BPI VGF DNAAF3 SMOX TYRO3 OVGP1 SLC43A3 BSCL2 SLCO4C1 PAPSS1 MMP15 TMEM45B SLC16A7 IGSF9 HOXB3 TFAP2C C5 BTBD2 TMCC2 PHF2 STOX1 DENND6B KCNK9 INHBE RAB3A PCYT1B MYO3B SEPSECS LHX9 TNNC1 PLAC8 ZMYM4 PDE1B ITGA7 SLC38A2 PROM1 DHX58 WIPF1 AMH CDK5R2 ADAP2 MGST3 SCN3B EPCAM ANGPTL4 CMTM3 ME3 IAH1 EML1 NMU SOX8 NME4 DZIP1 ADRA1B KIAA1210 GRIK5 PATZ1 ZNF618 CEBPD TMEM74 ZBTB8A RAP1GDS1 CCDC39 KSR2 LYSMD4 FOXO1 FLG TRIM38 CFLAR FHL2 DIO1 BMP4 IER5L CYP26B1 GBP3 COMT NIM1K VMAC BMP8B NCAM1 NECAB3 C1QTNF6 CSPG5 NAPG TSPYL2 HDDC2 CRAT SLC2A13 CDKL1 ZNF365 THSD1 ZNF254 KBTBD8 NHSL1 TM7SF2 CADM4 MILR1 FSCN1 ZC3H7B FAM171B CXCL16 SLC5A3 CCNI GOLT1A DDAH1 SLC25A1 USP11 DPP3 MT3 ENOX1 KIF17 GAS2L1 HMOX1 PLEKHF1 IL11RA PHF11 FBXO44 ZNF362 OPLAH TM4SF19 COL1A1 APOL6 PINK1 KLRC2 DNAH12 NEK10 BAZ2B C8orf82 UNC5B KCNE3 DSCAML1 ARHGAP9 ANP32B EFHB ABCA5 JUNB STX1B TUBB2B C11orf96 HPSE NSD1 FGFRL1 NFKBIA SCPEP1 ZC3H12C PKN3 SPANXC MAPK12 NAT16 WFDC2 UNC13A CLIC2 ALDOC IL1R2 ASPHD2 MFGE8 HOXD11 OLFML3 GPAA1

Column: 13402_2023_882_MOESM4_ESM.xlsx-CACO-2_CuB_vs_DMSO-hgnc_symbol
Genes (60): SLC46A3 BHLHE40 DUSP2 CAPN6 LRFN4 FAM229B CEP112 MYC RETREG1 SLC16A3 NBEA ASNS SLC25A27 TRPM6 LGALS3BP PIGY GAL PMEL IGF2 WFDC2 VIM PGBD4 S100A4 ETV5 ALPP CCDC3 GUCY2C CD109 ALPG KCNH2 C4BPA TAGLN TUBA1A MAFF EGR2 CDK5R1 UNC13C SOX8 SLIT3 TLR7 ZG16 WT1 LUM EGR3 SULT1A3 LYST F5 ANK1 LYZ SLCO4A1 DOCK4 PCED1B ZIC2 PHLDA2 ST6GALNAC3 AKR1C2 PHEX PLSCR3 OLFML1 MAP1A

Column: 13402_2023_882_MOESM4_ESM.xlsx-CACO-2_CuB_vs_DMSO-ensembl_gene_id
Genes (56): SOX8 ZIC2 KCNH2 DUSP2 GAL NBEA CD109 BHLHE40 TRPM6 PGBD4 SLC25A27 ASNS WT1 SULT1A3 OLFML1 CAPN6 LRFN4 ETV5 LUM MYC WFDC2 LYZ FAM229B TAGLN MAP1A LGALS3BP EGR2 ST6GALNAC3 F5 CEP112 DOCK4 EGR3 VIM ZG16 ANK1 PMEL MAFF CDK5R1 PCED1B LYST C4BPA ALPP SLIT3 PIGY IGF2 CCDC3 AKR1C2 GUCY2C SLC46A3 TUBA1A S100A4 UNC13C TLR7 SLC16A3 PHEX SLCO4A1

Column: 13402_2023_882_MOESM6_ESM.xlsx-Upregulated_Bel_SW480_TFs-Gene_symbol
Genes (14): TAL1 KLF8 SP1 GSC2 ZBTB48 MZF1 JUN IKZF1 TWIST1 GATA1 SOX9 NFIC FOS POU2F1

Column: 13402_2023_882_MOESM6_ESM.xlsx-Upregulated_Bel_SW620_TFs-Gene_symbol
Genes (10): EGR2 TGIF1 KLF4 NANOG MYOG TAL1 ESRRA CUX1 GSC2 POU2F1

Column: 13402_2023_882_MOESM6_ESM.xlsx-Upregulated_Bel_CACO2_TFs-Gene_symbol
Genes (13): NR3C1 NFIC JUND TBX3 POU6F1 RUNX1 MAFK TP63 TP73 MAZ NKX2-5 LEF1 TP53

Column: 13402_2023_882_MOESM6_ESM.xlsx-Downregulated_Bel_SW480_TFs-Gene_symbol
Genes (11): MZF1 FOXO3 SOX4 E2F2 NFKB1 PPARG HOXA9 RXRA NFIA TBX2 TP53

Column: 13402_2023_882_MOESM6_ESM.xlsx-Downregulated_Bel_CACO2-Gene_symbol
Genes (12): CTNNB1 MYCN HMGA1 MAFK NFIB FOS HDAC1 HMGA2 POU5F1 THRB RARA GTF3C2

Column: 13402_2023_882_MOESM6_ESM.xlsx-Downregulated_Bel_SW620_TFs-Gene_symbol
Genes (19): TWIST1 KLF8 FOXO3 NR3C1 MZF1 PDX1 TCF7L1 GCM1 TCF7 FOSL2 MYCN RELA JUN GCM2 CDX1 CDX2 GLI1 LEF1 MYOG

Column: 13402_2023_882_MOESM6_ESM.xlsx-Upregulated_CuB_SW620_TFs-Gene_symbol
Genes (14): MYOD1 KLF5 RELA LEF1 GATA1 KLF4 MYOG TEAD4 MYF6 FOSB RARA TCF3 NFIB JUND

Column: 13402_2023_882_MOESM6_ESM.xlsx-Upregulated_CuB_CACO2_TFs-Gene_symbol
Genes (13): RUNX3 IRF7 NEUROD1 TFCP2 MITF FOXG1 RUNX1 FOSL1 FOXO1 TCF7L2 SNAI1 NFATC1 RUNX2

Column: 13402_2023_882_MOESM6_ESM.xlsx-Upregulated_CuB_SW480_TFs-Gene_symbol
Genes (10): TCF7L2 CUX1 MYOG ZBTB48 MAFK RELA MZF1 FOSL1 KLF4 TGIF1

Column: 13402_2023_882_MOESM6_ESM.xlsx-Downregulated_CuB_SW620_TFs-Gene_symbol
Genes (11): NFIC MZF1 LEF1 ZNF462 MYOG RELA JUND SOX4 JUN NR1H4 REL

Column: 13402_2023_882_MOESM6_ESM.xlsx-Downregulated_CuB_SW480_TFs-Gene_symbol
Genes (10): MYOG SOX10 HNF1A TCF7L2 TBX2 MZF1 RELA RXRA NFIC PPARG

Column: 13402_2023_882_MOESM6_ESM.xlsx-Downregulated_CuB_CACO2_TFs-Gene_symbol
Genes (32): SOX7 SOX1 SOX8 JUND SOX6 SOX30 FOS SOX11 FOSB SOX18 FOXO1 JUN MAZ NFKB1 SRY SOX15 HBP1 SOX21 HOXB13 ERG JUNB SOX4 SOX3 SOX13 SOX2 SOX10 FOSL1 SMAD3 SOX17 GCM1 SOX9 SOX5

Column: 13402_2023_882_MOESM7_ESM.xlsx-Upregulated_Bel_SW620_MTRs-Gene_symbol; 13402_2023_882_MOESM7_ESM.xlsx-Upregulated_Bel_SW620_MTRs-Name
Genes (10): PLCG2 MAPK11 DUSP2 PTPRH PIM1 PRKCG PRKACA USP2 DUSP23 GRIN1

Column: 13402_2023_882_MOESM7_ESM.xlsx-Upregulated_Bel_SW480_MTRs-Gene_symbol; 13402_2023_882_MOESM7_ESM.xlsx-Upregulated_Bel_SW480_MTRs-Name
Genes (22): PRKCG TNF PLCG2 DAPK3 FCGR2A MAPK11 PRKCH CD22 FLT1 GRIN1 MAPK4 PRKACA HTT ADRB2 PTPN1 DRD2 CYLD KIT PIP5K1B GSK3B JAK3 HDAC3

Column: 13402_2023_882_MOESM7_ESM.xlsx-Upregulated_Bel_CACO-2_MTRs-Gene_symbol; 13402_2023_882_MOESM7_ESM.xlsx-Upregulated_Bel_CACO-2_MTRs-Name
Genes (7): MERTK GRIN1 FN1 PINK1 DUSP9 IGFBP2 FYN

Column: 13402_2023_882_MOESM7_ESM.xlsx-Downregulated_Bel_SW480_MTRs-Gene_symbol; 13402_2023_882_MOESM7_ESM.xlsx-Downregulated_Bel_SW480_MTRs-Name
Genes (19): PPARG NFKB1 CDC25C BRCA1 FGF1 MAPK13 IL10 CASP8 CDC25A USP7 SRC RPS6KA3 F2 EPHB2 CDC25B LCK AKT1 AURKA CHEK1

Column: 13402_2023_882_MOESM7_ESM.xlsx-Downregulated_Bel_CACO-2_MTRs-Gene_symbol; 13402_2023_882_MOESM7_ESM.xlsx-Downregulated_Bel_CACO-2_MTRs-Name
Genes (5): PLK3 DUSP2 IGF2 MAD2L1 CDK5R1

Column: 13402_2023_882_MOESM7_ESM.xlsx-Downregulated_Bel_SW620_MTRs-Gene_symbol; 13402_2023_882_MOESM7_ESM.xlsx-Downregulated_Bel_SW620_MTRs-Name
Genes (12): CAPN2 CHEK1 SIAH1 INPP5D LCK SRC PLK1 AURKA MAPK12 IKBKE AKT1 CCNA2

Column: 13402_2023_882_MOESM7_ESM.xlsx-Upregulated_CuB_SW620_MTRs-Gene_symbol; 13402_2023_882_MOESM7_ESM.xlsx-Upregulated_CuB_SW620_MTRs-Name
Genes (15): PLCG2 SGK1 PRKACA PIM1 JAK2 MAPK11 GRIN1 DUSP2 PRKCG SPHK1 ESR1 FGFR1 PTPRH EPOR FGFR3

Column: 13402_2023_882_MOESM7_ESM.xlsx-Upregulated_CuB_SW480_MTRs-Gene_symbol; 13402_2023_882_MOESM7_ESM.xlsx-Upregulated_CuB_SW480_MTRs-Name
Genes (12): PDGFRA PRKCG PTK6 PLCG2 DUSP2 PTPRH GRIN1 DUSP8 PRKCB USP2 KIT FGFR1

Column: 13402_2023_882_MOESM7_ESM.xlsx-Downregulated_CuB_SW480_MTRs-Gene_symbol; 13402_2023_882_MOESM7_ESM.xlsx-Downregulated_CuB_SW480_MTRs-Name
Genes (5): LCK SIRT1 VEGFA ERBB2 MAP2K6

Column: 13402_2023_882_MOESM7_ESM.xlsx-Downregulated_CuB_SW620_MTRs-Gene_symbol; 13402_2023_882_MOESM7_ESM.xlsx-Downregulated_CuB_SW620_MTRs-Name
Genes (11): MAPK12 SIAH1 AKT1 EPHA4 TP53 MAP2K6 PDGFRB VEGFA EGFR LCK CD22
